Source: Rummagene, which extracts columns of genes from supplementary tables. Genes are given as human symbols even where the study used another organism, and not in the table's order.

Genes (26): ALOXE3, CASP3, CAT, CD209, CD4, CD83, CRYGC, CYBB, GATA2, GSTT1, IFI44, IFIT1, IFNGR1, IL1RAP, IL22, IL4I1, LITAF, PRF1, SLC25A37, SLC4A1, SOD1, TAL1, TLR9, TNFRSF10B, TRAF2, TRB
Column: 12864_2014_Article_6910.pdf-1-Short

Genes (11): ACTA1, ALPI, ANPEP, APOA4, CARTPT, CHIA, COL1A2, FMNL1, GIP, HAMP, TMOD4
Column: 12864_2014_Article_6910.pdf-2-Unnamed_0

Genes (28): ALOXE3, ANPEP, ARRDC3, C3, CAT, CH25H, DESI1, DKK2, FMNL1, FMR1, GRXCR1, HERC5, HIPK2, IFI44, IFIT1, IRF7, KCNN3, KLF11, MASP1, MIX23, OGA, PSCA, PTK6, SNPH, SPEG, TMOD4, TSPAN3, VSIG1
Column: 12864_2014_6910_MOESM1_ESM.xlsx-Hoja1-Unnamed_1
Caption: A group of **1**  Additional file 1: Table S1: List of shared differentially expressed genes between the three organs. Common differentially expressed genes between kidney, spleen and pyloric caeca. Fold change by tissue, fragments per kilobase of exon per million fragments mapped (FPKM) in control and infected samples by tissue and GO terms for each gene are shown. (XLSX 22 KB)

Paper: PMC4320470
